Source: Rummagene, which extracts columns of genes from supplementary tables. Genes are given as human symbols even where the study used another organism, and not in the table's order.

Genes (768): AADAT, ABCA1, ABCD2, ABL1, ABL2, ACVR1C, ACVR2B, ADGRG1, ADORA2B, ADPGK, AGK, AGT, AKT1, AMBRA1, AMER1, AMPD3, ANGPT4, ANGPTL3, ANXA5, AP2A1, APC, APLN, APLNR, APOC1, APOD, APPL2, ARC, AREG, ARF6, ARFGAP1, ARHGAP6, ARHGDIG, ARHGEF15, ARHGEF16, ARID2, ARRB2, ARV1, ASIC3, ATF2, ATP13A2, ATP1A2, ATP2A1, ATP2B3, ATP7A, ATRAID, ATXN7, AURKA, AVPR1A, AXL, AZU1, B2M, B4GALNT2, B4GALT5, BAAT, BARHL2, BBS2, BBS4, BCL2L1, BCOR, BEND3, BLM, BMP10, BMP4, BMP6, BMP7, BMPR1B, BMX, BNIP3, BOK, BRCA1, BST1, BTG2, BTK, BTNL9, C1QTNF2, C5AR2, C6, CACNA1A, CACNA1D, CACNA1E, CACNA1G, CACNA1H, CACNA2D1, CACYBP, CALHM3, CAPZB, CARD11, CARD8, CASP8, CATIP, CAV1, CAV3, CBLN1, CCAR2, CCL19, CCL20, CCL21, CCL23, CCN1, CCR1, CCR2, CCT6A, CD19, CD244, CD2BP2, CD9, CDC14B, CDC25B, CDK1, CDK5R1, CDK5RAP3, CDKL1, CDKL3, CEACAM1, CECR2, CELA1, CEP131, CEP135, CEP76, CFAP54, CHI3L1, CHMP1B, CHP1, CHST8, CIT, CLCA2, CLEC4G, CLIC4, CLIP3, CLRN1, CLTRN, CNIH3, CNOT10, CNR1, COG7, COL1A2, COL5A2, COMMD1, COQ10B, COQ8B, CORO1B, CR2, CREM, CRIPTO3, CRK, CRY1, CSH1, CSNK1D, CSNK1G2, CTHRC1, CTSZ, CUL3, CXCL12, CYP11A1, CYP11B1, CYP26B1, CYP2A13, DAB1, DAB2IP, DACT1, DBNL, DCC, DCDC2, DDX1, DEDD2, DENR, DICER1, DIS3L2, DKC1, DKK1, DLG2, DLL1, DMTN, DNAAF5, DNAH12, DNAJC15, DNMT3L, DOCK4, DPCD, DPYSL5, DRD1, DRD4, DROSHA, DSG1, DSG2, DTNBP1, DVL3, DYNC1I2, DYNLT2B, E2F5, ECM1, EDA, EDA2R, EDEM3, EDN1, EFNA3, EFNA5, EFNB2, EGLN1, EGR1, EHD3, EIF2B1, EIF4ENIF1, EIF6, ELOVL4, ELOVL6, EMB, EPAS1, EPB41L2, EPHA4, EPHB2, ERBB2, ERLEC1, ESPL1, ETV5, EVX1, EXOSC1, EYA1, EYA2, EZH2, EZR, F13B, F2, F2RL1, FADD, FAM3A, FANCM, FASLG, FBXO7, FCRLB, FGA, FGF12, FGF2, FGF20, FGF4, FGFBP1, FGFR2, FKBP1A, FKBP1B, FN1, FNIP2, FOLR1, FOXC1, FOXF1, FOXH1, FOXJ1, FOXL1, FOXO1, FPR1, FPR2, FRZB, FSHR, FSTL4, FXN, FXYD5, FYN, FYTTD1, GAA, GAB2, GAL, GATA3, GBP1, GCLC, GDF7, GDI1, GFPT2, GGT5, GGTLC1, GHRH, GHSR, GJA5, GK2, GLI2, GLIS1, GLP1R, GLRA2, GNB3, GOLGA4, GOLPH3L, GORASP1, GP5, GPLD1, GRAMD1A, GRB7, GRID1, GRIK5, GRIN2C, GRINA, GRK7, GRM4, GRM5, GSDME, GSG1L, GSK3A, GSS, GSTO1, GSTZ1, GTSE1, H2AX, H3-3A, H3C13, H3C14, H3C4, H4C2, HAGH, HBB, HK1, HMGB1, HMGCR, HMGCS1, HNRNPC, HOMER1, HOXA13, HOXA7, HOXB2, HOXD10, HOXD13, HPRT1, HPS4, HRG, HSD17B8, HSF4, HSF5, HSP90AA1, HSPA1B, HSPB1, HTRA2, IARS1, ICA1, IFI16, IFNA6, IFNG, IFT70A, IGF2, IKBKB, IL10, IL12B, IL13, IL15, IL17RB, IL1B, IL1RAP, IL34, IL36R, IL36RN, IL5, IL7R, INO80, INPP5K, IREB2, IRF3, IRF6, ITGA2, ITGB1BP1, JAK2, JUN, KCNA1, KCNAB1, KCNIP1, KCTD21, KEAP1, KLF4, KNL1, KRAS, KRT28, KRTAP10-2, LCE2C, LCK, LFNG, LHX1, LPAR3, LRGUK, LRP1, LRP2, LRRC38, LRRK2, LRRN4, LSM5, LTF, MAFG, MAGEL2, MAJIN, MAML1, MAOB, MAP3K13, MAP3K14, MAPK14, MAPK8IP3, MAPRE1, MAPT, MAT1A, MAU2, MAZ, MB, MC2R, MDM2, MEIOC, MELTF, MFAP2, MICAL1, MIDN, MIF, MINAR1, MMP2, MNT, MRGPRX1, MRPL9, MT3, MTBP, MTOR, MYBL1, MYC, MYCBP2, MYH6, MYO1C, MYO9B, MYOM1, NAGS, NAP1L2, NCALD, NCBP2, NCK1, NCKAP1L, NCOA3, NDNF, NDRG4, NDUFAB1, NDUFAF1, NEDD4L, NEIL1, NEK11, NEUROG1, NF1, NFASC, NFE2L2, NGF, NIBAN1, NIPBL, NKX2-1, NLGN1, NLRP1, NLRP10, NME2, NMNAT3, NOS1, NOTCH1, NPHP3, NPNT, NPTN, NPY5R, NR1H2, NR1H4, NR1I2, NRG1, NRXN1, NSFL1C, NSMCE3, NSMF, NUDT21, NUMA1, NUP85, NXF2, OARD1, OAZ1, OCRL, ODC1, OR10J1, OR1Q1, OR6N1, OR7C2, OR8B8, OSBPL8, OSM, P2RY11, PAQR3, PARD3, PARS2, PAX5, PCBP4, PCDHA9, PCDHB8, PCK1, PCSK9, PDCD5, PDE2A, PDE6A, PDE6C, PDGFB, PDGFD, PDIA2, PDIA3, PDK3, PDK4, PDX1, PELO, PERP, PEX13, PEX5, PF4V1, PFN2, PGAP1, PHACTR2, PIDD1, PIGB, PIGV, PIK3R1, PITX3, PKD1, PKD2, PLA2G3, PLA2G6, PLAT, PLAUR, PLCB1, PLCZ1, PLEKHA1, PLEKHA3, PLPPR5, PLXNB1, PNLIP, PNPLA2, PODXL, POLD1, POLR2G, POLR3H, PP2D1, PPARA, PPARGC1B, PPHLN1, PPP1CB, PPP1R3B, PPP2R1A, PPP2R1B, PPP2R5B, PPP3CA, PPP6C, PRAG1, PRC1, PRDM6, PREX2, PRKACA, PRKAR1A, PRKCE, PRKCI, PRKD1, PROP1, PROX1, PRPF39, PRPF6, PRSS8, PRXL2C, PSEN1, PSMA6, PSMA8, PSMB2, PSMC6, PSMD12, PSMD3, PSMD8, PSMD9, PSME2, PSME4, PSTPIP2, PTCH1, PTEN, PTGS2, PTH, PTK2B, PTK6, PTK7, PTMS, PTPRK, PYDC1, PYGO2, QSOX1, RAB11A, RAB38, RAB40A, RAC2, RAET1L, RANBP17, RARA, RASAL1, RB1, RB1CC1, RBM27, RBMY1B, RBP4, RBPJ, RC3H1, RECK, REG3G, RELB, REN, RFC2, RFTN1, RGS9, RHBDF1, RHOA, RIMS2, RIOK3, RIPK2, ROBO1, ROBO2, ROCK2, RPA1, RPGRIP1, RPS21, RPS27A, RPS3, RPS6KB1, RSPO3, RTN4R, RUFY1, RXFP2, SAMTOR, SATB2, SAV1, SCAI, SCARA3, SCD5, SELENOS, SEMA4A, SEMA4C, SEMA4G, SERPINA12, SERPINA3, SERPINB3, SH3BGRL3, SH3GLB1, SHH, SIRT1, SIRT2, SIRT4, SKI, SLC12A9, SLC1A7, SLC22A4, SLC22A5, SLC25A41, SLC2A1, SLC2A4, SLC43A2, SLC44A1, SLC5A5, SLC66A2, SLC7A11, SLC8A3, SLC9A1, SLIT3, SLX4, SMAD3, SMAD7, SMARCA4, SMARCA5, SMARCD3, SMO, SNAI2, SOD1, SOX2, SPAG9, SPIC, SPTB, SPTSSB, SPTY2D1, SRC, SRP14, SRPX2, SSH2, SSTR1, STAC3, STAP1, STAR, STAT3, STAT5B, STK24, STK3, STK39, STN1, STX1B, STX8, STXBP5L, SULT1B1, SUN2, SUV39H1, SUV39H2, SYK, SYNGAP1, SYT2, TADA2B, TAF13, TAGAP, TAL1, TAOK1, TAPT1, TBC1D21, TBX5, TDRD7, TGFB1, TGFB2, TGFBR1, THBS1, THOC3, THRA, TIFAB, TIPARP, TMEM109, TMEM178A, TMEM250, TMPRSS2, TMSB4X, TNF, TNFAIP3, TNFRSF10B, TNFRSF12A, TNFRSF21, TNFSF10, TNFSF4, TNRC6B, TOX, TP63, TRAF4, TRAF6, TREM2, TRIM71, TSR1, TWIST1, UBB, UBC, UBE2E2, UBE2I, UBE2K, UBE2S, UBE2V1, UNC13D, USP15, USP51, VAMP7, VAX2, VIL1, VTCN1, WAS, WASHC2C, WASHC5, WDR70, WEE1, WNT1, WNT10B, WNT3A, WNT5A, WNT6, WNT7B, XBP1, XCL1, XCL2, XKR7, XPA, XPO4, XPOT, YARS1, ZBTB7B, ZC3H12A, ZDHHC11B, ZFAND2A, ZFP36L1, ZFPM2, ZNF449, ZSWIM8
Column: bt-30-1-98-supple2.xlsx-GO_BP-Unnamed_168

Genes (751): ABHD6, ABL1, ABR, ACAA1, ACAP2, ACTN2, ACTR3B, ACTR8, ACVR1C, ACY1, ADAM17, ADCY9, ADCYAP1, ADGRL2, ADH4, ADIPOQ, ADIPOR2, ADRA2C, AGT, AIRE, AKAP6, AKT1, ALK, ALKAL2, ALKBH1, ALOXE3, ANGPTL3, ANKRD54, ANXA11, ANXA6, AOPEP, AP1AR, AP2B1, APC, APCS, APOBEC1, APOC2, APP, APPL1, APRT, AR, ARHGAP42, ARHGAP8, ARHGDIA, ARK2C, ARRB1, ASB11, ASCL1, ASPM, ATP13A2, ATP1A2, ATP1B1, ATP2A1, ATP2B4, ATP2C1, ATP6V1B1, ATP9B, ATRX, ATXN1L, B3GNT5, BAD, BAG6, BAK1, BARHL1, BBS4, BCL2L1, BCR, BDNF, BICDL1, BIRC2, BLID, BLTP1, BMP2, BMP4, BMP5, BMPR2, BMX, BRAF, BYSL, C1QTNF1, C2CD3, CACNA1C, CACNB2, CACNG5, CAD, CALM3, CALR, CAMKMT, CASTOR2, CBY1, CCAR2, CCDC40, CCHCR1, CCL19, CCL24, CCL3, CCNB1, CCNB1IP1, CCND3, CCNE1, CCNE2, CCNK, CCNT1, CCR10, CCR3, CCS, CD19, CD28, CD38, CD46, CDC14A, CDC20, CDC42, CDH1, CDH23, CDK5R1, CDK5RAP3, CDKN2AIP, CDY2B, CELF4, CEND1, CEP43, CFAP418, CFLAR, CHAC1, CHAMP1, CHD8, CHP1, CHP2, CIBAR1, CLEC3B, CLEC4E, CLEC4G, CNKSR3, CNOT1, CNOT10, CNOT6, CNOT6L, CNR1, CNTD1, CNTN2, COL2A1, COL3A1, COMT, COQ9, CPB2, CPEB2, CRB2, CREBBP, CRH, CROCC, CRY2, CSH2, CSNK1D, CSNK1E, CSNK2A2, CSRNP3, CTC1, CTDP1, CTNNB1, CTSZ, CUX2, CWH43, CX3CL1, CYBB, CYFIP1, CYLD, CYP11B2, CYP26B1, CYP2B6, CYP4F3, CYP51A1, DAB1, DAB2IP, DAG1, DAZ1, DBT, DCN, DCTN1, DDX3X, DECR1, DENND5A, DIMT1, DKK1, DKKL1, DLG1, DLG5, DLST, DMBT1, DMTN, DNAJC19, DNM2, DRD2, DRD5, DSEL, DSG2, DSP, DTL, DUOX1, DUSP16, DZIP1, E2F2, E2F6, ECT2, EDEM2, EDNRB, EEF1A1, EFNB2, EFNB3, EGFLAM, EIF2S3, EIF4A2, EIF4EBP3, EIF4G1, ELANE, ELOVL4, ELOVL7, EMP2, ENDOV, ENGASE, ENPP1, EPB42, EPGN, EPHA1, EPHA2, EPHA7, EPHB2, EPHB3, EPHX2, EXT1, EYA2, EYA3, EYA4, EZR, F2, F2R, F2RL2, FADD, FAHD1, FANCF, FAP, FBXO41, FBXW8, FERMT1, FGB, FGD4, FGF14, FGF4, FGF8, FGG, FKBP1B, FMR1, FOLR2, FOXA2, FOXJ1, FOXJ2, FOXN1, FOXN4, FOXO3, FPR2, FXYD4, FYN, G3BP2, GABPB2, GABRE, GADD45A, GAL3ST4, GALT, GBX2, GCLM, GDF1, GFI1, GGT6, GHRHR, GHSR, GJA5, GJB3, GLI1, GLI3, GLO1, GLP1R, GNAI2, GNAI3, GNPAT, GOLGA2, GP9, GPAM, GPLD1, GPR157, GPR158, GPR33, GPR37, GRID2, GRIN2D, GRK2, GRM1, GRM6, GRN, GSK3A, GSK3B, GSKIP, GSTP1, H1-1, H2BW1, H3-3B, H3C3, H4C5, HACD3, HAO2, HAT1, HAVCR2, HBA1, HBD, HCAR2, HECW2, HEG1, HEY1, HEY2, HGSNAT, HK2, HLA-A, HLA-F, HMOX1, HNRNPD, HOXA1, HOXB1, HOXB4, HPN, HSF1, HSPB1, HSPB7, HSPD1, HSPG2, HTRA2, HYAL2, IAPP, ID2, IFNA7, IFNB1, IGBP1, IGFBP2, IL10RA, IL12A, IL12B, IL15, IL17A, IL1B, IL2, IL20RB, IL23R, IL33, IL6, INS, IREB2, IRF6, IRS2, ISL1, ITGA2, ITGA3, JAK2, JAK3, JMY, KAT2B, KCNA2, KCNK4, KCNRG, KIF3C, KIFAP3, KIT, KLF4, KLHL24, KLHL40, KRT2, KRTAP10-5, LAPTM4B, LATS1, LCE2D, LCE3A, LDLRAD4, LEF1, LEP, LGALS1, LIMS1, LMX1A, LRP6, LSS, LYZ, MAG, MAGEL2, MAP1A, MAP2K4, MAPK10, MAPK15, MAPT, MC3R, MCL1, MECP2, MED20, METAP1, METTL2A, MFN1, MFN2, MGST1, MICB, MIP, MLN, MLYCD, MMP14, MON1B, MOSPD2, MPL, MPO, MRPL1, MRPL20, MRPL39, MTMR9, MTOR, MUC1, MUC17, MYO3A, MYOC, MYOD1, MYPN, NAA10, NBL1, NEDD4, NEFL, NGDN, NHERF1, NIBAN2, NISCH, NKD1, NKX2-2, NLRP12, NME2, NMRK2, NNMT, NOL6, NOLC1, NOS1AP, NPHP1, NPPA, NPTN, NR1H4, NR2E1, NR2F2, NR5A1, NR6A1, NRG4, NRP1, NRP2, NSDHL, NSG1, NSUN2, NTF3, NTRK1, NUDT18, NUMB, NUP205, NUP214, NUP35, NUP42, NUP85, OAZ2, OGT, OPRK1, OR6C74, OR7A5, OR8G1, OSTN, OVOL1, OXCT1, P2RY1, P2RY12, PABPN1, PAF1, PALLD, PANK2, PAX8, PAXBP1, PAXIP1, PCDH12, PCDHB7, PCK2, PDCD1, PDE6A, PDGFB, PDGFD, PDGFRA, PDK4, PECR, PFN2, PGF, PICK1, PIDD1, PIF1, PIK3C2G, PIK3R2, PIK3R5, PKD2, PLAG1, PLAU, PLCB2, PLCH2, PLCZ1, PLXNB2, PNP, PNPLA8, POLD2, POLDIP3, POMC, PPA1, PPARA, PPARG, PPP1CC, PPP1R16B, PPP1R27, PPP1R36, PPP2R5A, PPP6R3, PRCC, PRKAA2, PRKACA, PRKCZ, PRKD1, PRKD2, PRKDC, PROKR2, PRPF19, PRTN3, PSEN1, PSMA7, PSMB11, PSMB3, PSMD1, PSMD13, PSMD4, PSMD6, PSMD9, PSTPIP1, PTEN, PTH, PTHLH, PTK2B, PTN, PTPN1, PTPN3, PTPRC, PTPRN, PYCARD, QPCT, RAB11A, RAB29, RAB3D, RAB3GAP1, RAD23A, RAN, RAP1GAP2, RAPSN, RARB, RASA3, RASIP1, RASSF2, RBM24, RCSD1, REG3G, RELA, REST, RFC3, RFFL, RFX2, RHOA, RHOB, RHOT2, RILP, RIMS2, RIPOR1, RNF187, ROBO1, ROCK1, RORA, RPA2, RPRD1A, RPS23, RPS27A, RPS6KA5, RRP15, RTN4RL1, RTP1, RUFY3, S1PR1, SARM1, SARNP, SART3, SCG5, SECISBP2, SELENON, SEMA3G, SEMA5A, SEMA6A, SEMA7A, SENP6, SERPINA9, SERPINC1, SERPINF2, SETMAR, SFI1, SFXN4, SGF29, SGSM3, SHH, SHPK, SIGLEC1, SIPA1L1, SIRT1, SIRT2, SIRT4, SLAIN2, SLC12A6, SLC17A7, SLC25A1, SLC25A10, SLC25A18, SLC25A42, SLC2A8, SLC35D1, SLC38A9, SLC6A1, SLC6A4, SLC6A8, SLC9A1, SLIT2, SMAD6, SMARCA4, SMARCB1, SMURF2, SNAI1, SNAI2, SNCA, SNF8, SNPH, SOCS3, SOCS7, SOD1, SORL1, SOX9, SPAAR, SPECC1L, SPINK9, SPIRE2, SPTBN1, SQSTM1, SRC, SREBF1, SRP19, SSTR2, STAM, STAT1, STAT6, STK3, STK39, STK4, STOML2, STRC, STXBP6, SUPT5H, SUPT6H, SVIP, SWAP70, SYK, SYNJ1, SYT11, SYT8, TACSTD2, TANGO2, TAOK3, TBCD, TBP, TESPA1, TEX14, TFRC, TGFA, TGFB2, TGFBR1, TGM1, THADA, TIMP1, TLR2, TMEFF2, TMEM88, TNFRSF13B, TNFRSF18, TNFRSF1B, TNFSF4, TP53INP1, TPP1, TPX2, TRADD, TRAT1, TRIM24, TRIM59, TRPV2, TRPV4, TSPO, TTC7B, TTLL1, TUBB, TYROBP, UBC, UBE2L3, UBE2N, UBE2V2, UBL5, UBQLNL, UCHL5, UGGT2, UNG, USP17L2, USP37, VANGL2, VCAM1, VDR, VEGFA, VNN1, VPS4A, VTI1A, WAC, WAS, WDR12, WDR35, WDR76, WEE1, WIPF1, WNT10B, WNT2B, WNT3A, WNT4, WNT5A, WRAP53, WRNIP1, XBP1, XCL1, XPC, XRN1, YES1, YWHAE, ZAP70, ZC3H12A, ZC3HAV1, ZNF564, ZP3
Column: bt-30-1-98-supple2.xlsx-GO_BP-Unnamed_169

Genes (744): A2ML1, AAAS, ABCD1, ABCD2, ABI3BP, ABL1, ACADL, ACSBG1, ACSF2, ACTA2, ACTN4, ACTR5, ACVR1C, ADGRL3, ADM, ADORA1, ADORA2A, ADRA2A, ADRB2, AGA, AGAP2, AGER, AGT, AHSG, AIF1, AIMP2, AIRE, AKIRIN1, ALDH8A1, ALDOC, ALX4, AMY1A, ANAPC15, ANXA3, AP2A1, AP3D1, APOA1, APOA4, APOC2, APOC3, AR, ARF1, ARG1, ARHGAP35, ARHGDIB, ARHGEF28, ARHGEF7, ARIH1, ARNT2, ARRB1, ASB5, ASCL2, ATG5, ATP1B2, ATP2A2, ATP2C1, ATP6V1D, B3GNT7, B9D1, BANF1, BAX, BCCIP, BCL10, BCL2, BCL2A1, BCL2L2, BCL6, BCR, BECN1, BHLHE41, BIRC2, BMP10, BMP3, BMP4, BMP5, BMPR2, BOC, BRAT1, BRI3, BSN, BST1, BTG2, C14orf39, C1QTNF2, C4BPA, CACNA1D, CACNA1F, CACNB2, CACNB3, CACNG4, CACNG5, CALM1, CAMK2N1, CAMSAP1, CAV2, CAV3, CCAR2, CCL21, CCL25, CCNC, CCP110, CCR1, CCR2, CCR4, CD14, CD274, CD34, CD36, CD80, CDC37, CDC42BPA, CDK5R1, CEP120, CEP41, CFI, CFLAR, CHD1L, CHD7, CHEK2, CHMP2A, CLN3, CLSTN3, CLTRN, CNOT11, CNTF, CNTN1, COL3A1, CORO7, CREM, CRLF2, CRY1, CSHL1, CSNK1E, CSNK1G2, CSNK2B, CTC1, CTU1, CX3CL1, CXCL12, CXCL9, CYFIP2, CYP11B1, CYP17A1, CYP2C19, CYP4F2, DAB2, DAPK3, DAZL, DBF4B, DCTN5, DCXR, DDRGK1, DDX19B, DDX3X, DEFB105A, DERL3, DGKG, DGKK, DHFR, DHX9, DKK3, DLG3, DLGAP5, DMTN, DNAAF6, DNAJB2, DNAJB9, DNER, DNMT3A, DOC2B, DOCK4, DOCK8, DSCAM, DSPP, DUSP22, DUSP6, E2F1, EBF1, ECHDC1, ECI1, EDA, EDEM3, EDN1, EEF2, EFNB3, EGF, EID2, EIF2AK1, EIF3A, EIF4G2, EIF6, EMG1, EPB41L5, EPHA3, EPHA8, EPO, EPS15, EPS8L3, ERBIN, ERCC5, ERI3, ETS1, EXO1, EXOSC4, EXT2, EZH1, EZH2, F2RL1, F3, FAF2, FAM168A, FANCM, FAP, FARP2, FAS, FBXW11, FCF1, FCRL3, FFAR4, FGF9, FGG, FHIT, FHL1, FIBIN, FIGN, FLRT3, FMR1, FOLH1, FOS, FOXC1, FOXC2, FOXJ1, FOXN3, FOXO4, FOXP3, FPR3, FRG1, FSCN1, FSTL4, FYN, G6PD, GALR2, GAMT, GAPT, GATA2, GBA2, GCLC, GDF2, GDI1, GHSR, GIP, GJA8, GJD3, GLI2, GLIPR2, GLRX2, GML, GMPR, GNAI2, GNAO1, GOLGA2, GOLGA4, GPC3, GPER1, GPR4, GPR62, GPS1, GPX1, GRB2, GRHL3, GRIK1, GRM5, GRM7, GSK3B, GSTM2, GSTO1, GTF2H1, H2BC12, H3C6, H4C13, HACD3, HAMP, HAS2, HBA2, HBE1, HDAC7, HDAC9, HES1, HEY2, HEYL, HHEX, HK3, HLA-B, HMGB1, HMGCL, HNF4A, HNRNPD, HNRNPF, HNRNPU, HOXB2, HOXB7, HPN, HPX, HRAS, HSD17B10, HTR2B, HTRA2, ICAM1, IDI2, IFI16, IFNA8, IFNK, IFNL2, IFT54, IFT57, IGFBP3, IGFBPL1, IHH, IKBKG, IL12B, IL12RB1, IL18, IL23A, IL4R, IL7R, IMMP2L, IMPDH1, INHA, INO80, INPP5E, INS, INSIG1, IQGAP1, IRGM, ITGA1, ITGA3, ITGA4, ITGAM, JAG1, JAK3, JPH2, KCNA3, KCTD11, KCTD6, KL, KLHL15, KRT16, KRT8, KRTAP10-8, LCE3A, LCE3B, LEO1, LGR4, LHX2, LHX9, LIF, LIG4, LIPK, LLGL2, LMOD2, LPAR1, LPCAT1, LPIN1, LRP1, LRRC7, LRRC8B, LRSAM1, LTN1, LYN, MACF1, MAFF, MAK, MAOB, MAP1B, MAP1LC3A, MAP3K8, MAPK1, MAPK14, MAPK6, MAPK7, MAPRE1, MBP, MC4R, MDFIC, MDM2, MED13, MEF2A, MEN1, METTL16, METTL3, MIA3, MIF, MITF, MMAA, MMS19, MOCS3, MOGAT2, MORC2, MORC3, MPC1, MPL, MRPL10, MRPL44, MRPS21, MSH2, MSL1, MTMR3, MTMR9, MTPN, MUC2, MUS81, MYCBP2, MYOCD, MZB1, NACC1, NALCN, NBDY, NCAPH, NCK1, NDE1, NEDD8, NENF, NF1, NFE2L2, NGF, NKX2-1, NKX3-1, NLE1, NLK, NMS, NONO, NOP2, NOS1, NPPC, NR1D1, NR4A3, NRIP1, NRP1, NSD3, NSMAF, NSMCE2, NT5E, NTN1, NTNG1, NTRK1, NTRK2, NTSR1, NUP214, NUP62CL, NUS1, OAT, ODC1, OR6C3, OR7D2, OR8B8, OSR1, OTULIN, OTX2, OVOL2, OXT, P2RY1, P4HTM, PALM, PAN3, PANK2, PAQR3, PASK, PATL2, PAXIP1, PCDHB6, PCLO, PCNA, PDCD1LG2, PDE3B, PDE6B, PDGFA, PDGFRB, PDILT, PDPK1, PDSS2, PHPT1, PHYH, PI4K2B, PI4KA, PIAS2, PIK3CA, PIK3CD, PIK3R6, PIP5K1A, PLA2G2D, PLCB2, PLCB3, PLCH1, PLK1, PLK3, PLP1, PLXNA1, PODXL, POFUT3, POLE, PON1, POR, PPARG, PPAT, PPIAL4A, PPP1CA, PPP1R1A, PPP1R26, PPP2R2A, PRICKLE1, PRKAG1, PRKAG2, PRKCA, PRKDC, PRRX1, PRTG, PRXL2B, PSEN1, PSMA1, PSMB1, PSMB4, PSMD10, PSMD2, PSMD5, PSME1, PTGER4, PTGIS, PTH1R, PTK2B, PTK7, PTPN11, PTPN2, PTPRJ, PXN, PYCARD, PYHIN1, RAB3D, RAB3GAP1, RAD1, RAD23B, RAE1, RAET1L, RAN, RANBP2, RASA3, RB1CC1, RELA, RELN, REV1, RFC4, RFX3, RHBDD3, RHOC, RIMS3, RIOK2, RIPK1, RNF152, RNF2, ROBO2, RORA, RPA3, RPL10A, RPL13A, RPL23, RPS24, RPTOR, RRM2B, RTEL1, RUNX2, RXFP2, S100A8, SAMHD1, SCAMP5, SCD5, SCRIB, SDCBP, SEC14L2, SELE, SEMA3F, SEMG1, SERPINC1, SERPINF2, SETX, SF1, SFRP1, SFRP5, SH3RF2, SHLD1, SHROOM1, SIRPA, SIRT1, SIRT4, SKI, SLC17A6, SLC25A18, SLC25A5, SLC31A1, SLC36A3, SLC39A4, SLC5A3, SLC6A2, SLC8A2, SLC8B1, SLCO4A1, SMARCAD1, SMARCB1, SMARCC1, SMC3, SMPD3, SNAI2, SNCA, SNCG, SNF8, SOCS5, SOD1, SOSTDC1, SOX10, SOX18, SOX2, SOX9, SP1, SPAAR, SPART, SPATA22, SPDYA, SPEF1, SPINK14, SPRY4, SPTA1, SPTBN2, SQSTM1, SRC, SRGAP2, SRGAP2C, SRMS, SRP54, SS18L1, SSTR3, ST6GALNAC1, STAP1, STAR, STC1, STH, STK4, STMN3, STOM, STOML2, STS, STXBP4, SUFU, SULF1, SUPT6H, SYBU, SYNE4, SYT7, TAC1, TAF8, TBX2, TBX5, TCF7L2, TCP1, TERB1, TGFB1, TGFB3, TGFBR1, TH, THBS1, THBS4, THOC3, TIMM50, TLR2, TLR4, TLR9, TMC8, TMEM108, TMEM38B, TMPRSS6, TMSB4Y, TNFSF13, TNFSF18, TNIK, TNK1, TNP1, TNPO1, TNRC6B, TPR, TRA2B, TRAPPC10, TRAPPC8, TRIAP1, TRIM11, TRIM15, TRIM71, TRIP11, TRIP12, TRPS1, TRRAP, TSLIG1, TTBK2, TTLL1, TXNDC8, TYMP, UBE2N, UBE2V1, UBE2V2, UBL4B, UBXN6, UCP1, UGGT2, UIMC1, UNC5B, UNC5D, UPF3B, UROD, USP1, USP14, USP22, USP46, USP50, USP8, VAV1, VEGFA, VEGFC, VIM, VKORC1L1, VPREB1, VSTM2L, WDR48, WIPF1, WNK1, WNT16, WNT3A, WNT7A, WNT9B, XDH, XRN1, YBX3, ZAP70, ZBTB16, ZFP36L1, ZFP36L2, ZIC1, ZSWIM2, ZYX
Column: bt-30-1-98-supple2.xlsx-GO_BP-Unnamed_170

Genes (759): AAAS, ABITRAM, ABL1, ABLIM3, ABR, ACAN, ACHE, ACVR1, ACVR1B, ADAM15, ADAM22, ADCY9, ADGRB1, ADH5, ADIPOQ, ADIPOR2, AFMID, AGPAT3, AGT, AGTPBP1, AGTR1, AKT1, AKT2, ALCAM, ALDH3A1, ALKBH5, ALPK2, AMY1B, ANK3, ANKRD13A, ANO2, AOC2, AP3D1, APBB1, APC, APCDD1, APOA2, APOC3, APP, AREG, ARG1, ARG2, ARHGEF5, ARRB2, ASB9, ASS1, ATOH1, ATP11B, ATP1B3, ATP5F1A, ATP5MC2, ATP7B, ATXN10, AURKB, AXL, B4GALT6, BAG5, BAX, BCCIP, BCHE, BCL2, BCL2L1, BIN1, BIRC3, BMP4, BMP5, BMP7, BOD1, BOK, BPY2, BRINP2, BTK, C10orf71, C1D, C1QB, C1QBP, C4BPB, CA2, CACNA1D, CACNA1E, CACNB3, CACNG4, CALM1, CALR, CAPN2, CARMIL2, CARTPT, CCDC39, CCDC40, CCNB1, CCNB1IP1, CCNH, CCR5, CCR7, CD177, CD180, CD27, CD28, CD320, CD36, CD55, CD86, CD93, CDADC1, CDK13, CDK5RAP3, CEP290, CEP63, CFAP20, CFAP73, CHFR, CHM, CHMP4B, CKS1B, CLEC4D, CLEC7A, CLIC4, CLN5, CLOCK, CLSTN2, CNBP, CNOT11, CNTN1, COASY, COL16A1, COL26A1, COMP, COQ10B, COXFA4L3, CPEB3, CPLX4, CPT2, CRABP2, CRADD, CRHBP, CRHR1, CRYBA1, CSE1L, CSK, CSN2, CSNK1G3, CSNK2A1, CTNNB1, CYLD, CYP11B2, CYP19A1, CYP26A1, CYP26B1, CYP2C8, CYRIB, DAB1, DAB2, DAG1, DAPK3, DAXX, DDB1, DDC, DDIT3, DDX19B, DDX28, DEFA1, DEFB106A, DHFR, DICER1, DLG4, DNAJA3, DNM3, DOC2A, DPP10, DRD2, DRD3, DSPP, DST, DTX4, DUSP1, DYNC2I1, ECM1, EDN1, EEF2, EFNA1, EFNA5, EGFR, EIF2AK4, EIF3B, EIF4A1, EIF4A2, ELANE, ELAVL1, ELF1, ELOVL7, EPHA3, EPHA7, EPHB1, EPOR, ERBB2, ERBB4, ERP44, EXO1, EXOSC5, EYA1, EZH2, F11R, F2RL1, FABP3, FAM161A, FANCA, FASLG, FBLL1, FBXL14, FBXL2, FEN1, FGF10, FGR, FKBP1A, FLCN, FLRT2, FLRT3, FLVCR1, FOLR3, FOXC2, FOXF1, FOXO3, FOXP2, FOXS1, FRG1, FTO, FYN, G6PC1, GATA3, GATA4, GATAD1, GBA3, GCA, GCLM, GFAP, GGPS1, GHRL, GIGYF2, GIP, GJB2, GJB5, GJC2, GLI3, GLUD1, GNAI1, GNAI3, GNAQ, GNB3, GNG3, GNRH1, GPAM, GPC1, GPR65, GPR68, GPRC5B, GPS2, GPSM3, GPX1, GREM1, GRHL2, GRIK2, GRK2, GRM8, GSDME, GSK3A, GSK3B, GSN, GSTM2, GTPBP4, H2BC1, H3C11, H4C7, HAAO, HACD3, HAGH, HAP1, HBG1, HBM, HDAC1, HDAC4, HECW1, HFE, HIP1R, HIPK1, HLA-C, HMGA2, HMGB1, HMGB4, HMGCR, HNRNPH1, HNRNPU, HOMER1, HOXA3, HOXB3, HOXD11, HPCA, HPGDS, HRH1, HSF1, HSP90AA1, HSPA1A, HSPB1, HSPB7, HSPD1, HTR1B, HTR2A, HYAL1, IFNA10, IFNA2, IFNL3, IFRD1, IFT140, IFT172, IFT43, IGL, IKBKB, IL10, IL13, IL15, IL1B, IL31RA, IL36RN, IL5, IMMP2L, IMPDH2, INHBA, INPP5D, INPP5E, INPP5J, INPP5K, INS, INSR, IP6K1, IQCB1, IRS1, ISL1, ITCH, ITGA2, ITGA5, ITGB2, ITGB3BP, ITGB4, ITSN1, JADE2, JCAD, JMJD4, KANK1, KAT2A, KCNA4, KCTD1, KDM4A, KIF2B, KIF3A, KIF3B, KLF4, KMT2A, KREMEN2, KRT19, KRTAP10-3, LARP4B, LAT, LATS1, LCE3B, LCE3C, LDB1, LIMK1, LIPN, LLGL1, LMTK2, LOX, LPAR1, LRP11, LRP2, LRP4, LTV1, MACROH2A1, MADCAM1, MAGI2, MAP10, MAP1A, MAP2, MAP2K1, MAP2K6, MAP3K14, MASTL, MBD2, MBIP, MC5R, MDM2, MDM4, MEF2A, MEF2C, MEGF8, MELTF, METTL25B, MFNG, MGAT4D, MGST2, MIA3, MICALL2, MIF, MILR1, MIP, MMP12, MMRN2, MNAT1, MOXD1, MPC1, MPC2, MREG, MSRB2, MT3, MTOR, MTPN, MTRF1L, MUC3A, MYH9, MYLK3, MYORG, NALF2, NCOA5, NCS1, NDFIP1, NECTIN3, NEK10, NFAM1, NFASC, NGF, NINL, NKAP, NKX2-1, NKX6-1, NLE1, NLGN2, NLRP2, NOC4L, NOD2, NOS2, NOS3, NOX1, NPFF, NPPC, NPR2, NR0B1, NR1D1, NR1H4, NR2E1, NR4A1, NR4A3, NRP1, NRXN1, NSD2, NTRK3, NUBPL, NUCB1, NUP205, NUP210, NUP54, OCSTAMP, OPRM1, OR10A3, OR2T6, OR2Y1, OR8G1, OR9A4, OSBP, OSR1, OTOP1, OXTR, P2RX4, P2RX7, P2RY1, P2RY12, PAPPA2, PARK7, PASD1, PAX2, PAX5, PAXX, PCDHB4, PCK1, PCSK6, PDCD4, PDE2A, PDE6C, PDGFB, PDGFRB, PDHA1, PDPK1, PEF1, PGAP2, PHF1, PHF24, PICALM, PID1, PIGN, PIGO, PIK3CG, PINK1, PIP5K1B, PIPOX, PITX3, PKD1, PKD2, PKDCC, PKIA, PLA2G4A, PLCB1, PLCB3, PLCB4, PLCH2, PLK5, PLS1, PLXNA2, PLXND1, POC1A, PODXL2, POLD4, POLG, POU2F2, POU3F3, PPARG, PPARGC1B, PPAT, PPIAL4C, PPP1CA, PPP1R10, PPP1R2, PPP2R2B, PRAME, PRDM16, PRDM9, PRKAG2, PRKDC, PRKG1, PRKN, PRLHR, PRND, PRNP, PROCA1, PRODH, PSMA2, PSMB2, PSMB5, PSMD11, PSMD3, PSMD7, PSME2, PSMF1, PSMG2, PTGS2, PTK6, PTN, PTPN23, PTPRC, PTPRS, PUM2, PYCR1, RAB11A, RAB3GAP2, RAB7A, RAC1, RAD21, RAD51, RAE1, RALGAPA1, RANGAP1, RANGRF, RAPGEF1, RARA, RBFOX2, RBM15, RC3H2, RDX, REG3G, RFC5, RFWD3, RFX4, RHOA, RIMS3, RIPOR2, RND3, RNF139, RNF168, RNF4, RNF40, ROBO2, RORA, RPL23, RPS19, RPS25, RPS27A, RPS3, RPS6KB1, RUFY1, RXRA, RYBP, S100A9, S1PR1, S1PR3, SAPCD2, SARNP, SART1, SBDS, SCG2, SCRIB, SCT, SDC4, SDCBP, SEC13, SELENOS, SELP, SEMA4G, SEMA5A, SERTAD1, SFN, SGMS2, SH3PXD2B, SHH, SHQ1, SIK1, SIN3A, SIRPA, SIRT3, SIX3, SKIL, SLAMF8, SLC10A6, SLC25A6, SLC31A2, SLC36A4, SLC39A12, SLC39A14, SLC51B, SLC5A10, SLC6A3, SLC8A1, SLITRK3, SMAD2, SMAD3, SMARCC1, SNAI1, SNAPIN, SNCA, SNX27, SNX5, SNX6, SOD1, SORD, SOS1, SOX10, SOX18, SOX9, SPARC, SPART, SPG21, SPP1, SPRR4, SQSTM1, SRC, SRF, SRGN, SRI, SRP68, SRPK1, SRSF1, SSTR4, STAP1, STAT3, STK11, STK3, STK4, STOX1, STX4, SUMO1, SV2A, SWAP70, SYK, SYNGAP1, SYNGR1, SYT1, TAB2, TADA2B, TAF1, TARBP2, TBC1D9B, TBCD, TBX5, TCF21, TCF25, TCF4, TENT5C, TERF1, TGFB1, THBS1, THBS4, TIPRL, TLR3, TMC4, TMEM150B, TMEM165, TMEM259, TNFAIP3, TNFRSF4, TNKS2, TNN, TNP2, TP63, TPCN2, TREM2, TRH, TRIM5, TRIM6, TRIM8, TRMT10C, TRPM5, TSPYL5, TTBK2, TUBB, TULP3, TWF1, TYMS, UBE2J1, UBE2V1, UBE3A, UGT1A1, ULK2, UPF3A, UROS, USP12, USP14, USP9X, VANGL2, VCP, VEGFA, VEGFB, VEPH1, VPS35, VRK2, WAS, WASHC5, WDSUB1, WNK4, WNT11, WNT3A, WNT5A, WNT7B, WT1, WWTR1, XCL1, XKR6, XPO1, ZBTB16, ZEB2, ZFP36L2, ZFYVE28, ZNF296, ZNF540, ZNF655
Column: bt-30-1-98-supple2.xlsx-GO_BP-Unnamed_171

Genes (743): ABCB7, ABCD3, ABL1, ABL2, ACER1, ACSF3, ACSL3, ACSL5, ACSM3, ACTA1, ACTRT1, ACVR1B, ADAMTS1, ADAMTS12, ADGRA2, ADGRF5, ADH7, ADM, ADTRP, AGER, AGPAT4, AGTR2, AICDA, AKAP13, AKR1C1, AKT1, ALG1, ALKBH5, ALKBH8, ALOX12, AMY1C, ANGPT1, ANGPTL3, ANKRD54, ANKZF1, AOX1, AP2A2, APC, APLN, APOA1, APOBEC3D, APOC4, AQP1, ARF3, ARG2, ARHGAP26, ARHGAP28, ARID3A, ARMC8, ARRB2, ARRDC3, ASAH1, ASNS, ASPH, ATAD1, ATG9B, ATP2A2, ATP2B4, ATPSCKMT, ATXN3, AURKA, B4GALT5, B9D1, BAG3, BAG4, BARD1, BBC3, BCL11A, BCL3, BEND6, BID, BIN1, BLOC1S4, BMAL1, BMF, BMP2, BMP4, BMP6, BRD4, BST1, C1GALT1C1, C1QA, C1QBP, C1R, C5AR1, CACNB2, CADM4, CALCA, CALCR, CAPRIN2, CARMIL2, CARTPT, CASP3, CATSPERD, CAV1, CBFA2T2, CCDC3, CCDC71L, CCK, CCL2, CCL5, CCR6, CCR7, CCSAP, CD19, CD1D, CD80, CDK5R1, CDK5RAP2, CDK5RAP3, CEMIP, CEP131, CEP135, CEP164, CEP192, CEP63, CHMP7, CHRNA6, CHST11, CKS2, CLCC1, CLDN4, CLNS1A, CLTCL1, CLU, CMTM3, CNGB1, CNOT9, COCH, COL14A1, COL5A1, COLGALT1, COMP, COQ2, CORO1C, COX4I2, CPLANE2, CRABP2, CREB1, CRHR1, CRTC1, CRYAB, CSNK1A1, CSNK2A1, CTDP1, CTR9, CTSB, CX3CL1, CX3CR1, CXCL12, CXCL9, CXCR5, CYFIP1, CYP1A1, CYP1B1, CYP21A2, CYP24A1, CYP2C9, CYP39A1, DAB1, DAB2IP, DAG1, DCUN1D4, DDAH1, DDB2, DDR1, DDX21, DDX6, DEFA3, DEFB108B, DENND1B, DERL3, DIABLO, DIS3, DMRT3, DNAAF19, DNAH1, DNAJA1, DOCK11, DPAGT1, DTX3L, DUSP1, DUSP19, DVL1, DYSF, EDA, EDN1, EDN3, EDNRB, EFNB2, EGF, EGFL6, EGFR, EIF3C, EIF6, ELOVL6, EMX1, ENHO, EPHA2, EPHA5, EPHB1, EPHB2, EPHB3, ERCC1, ESR1, ESRP2, ETS1, EXOC1, EXOC3L1, EXOC4, EYA2, F2, F5, FAM3D, FAM53B, FANCC, FASTKD3, FAT1, FAT4, FBLL1, FBXL13, FBXO7, FBXW7, FCRL3, FGF10, FGFR1, FKBP1B, FKBP4, FOSL2, FOXC1, FOXL2, FOXO1, FOXP1, FPR2, FRMD5, FUS, FZD2, G6PD, GAB1, GAL, GAS2, GATA6, GDF7, GFI1, GLUL, GMFB, GNB1, GNB3, GOLGA7, GOPC, GOT2, GPC3, GPRC5B, GPS1, GPSM2, GPX1, GRAMD1C, GRID2, GRIK3, GRIPAP1, GSK3A, GSK3B, GSN, GSTO1, GSTP1, GTF2I, H1-8, H3C13, H3C8, H4C14, HADHA, HAO1, HBB, HBG2, HDAC4, HDHD5, HERC1, HIPK2, HLA-DMB, HMGA2, HMGB2, HMGB4, HMOX1, HNF1A, HNRNPH2, HNRNPL, HOXB4, HOXD13, HPCA, HRH2, HSD17B4, HSF1, HSP90AB1, HSPA1B, HSPBP1, HTR2A, HTR2B, ICAM1, IDE, IDH1, IFIH1, IFIT1B, IFNA13, IFNB1, IFNE, IFNG, IFNL1, IFT20, IFT43, IFT46, IFT57, IGF1, IGF2, IGLL1, IKBKG, IL12B, IL13RA2, IL17A, IL2, IL23A, IL6, IMPA1, INPP5D, INTU, IRAK1, ITFG2, ITGA2, ITGA3, ITGAV, ITGB5, ITM2A, ITPA, ITPKB, IVL, JAK2, JMJD6, KANK1, KAT14, KAT2A, KAT2B, KAT8, KCNA5, KCNG2, KCNK18, KCNMB4, KCNQ5, KCTD13, KDM6A, KIF14, KLHL12, KLHL3, KRT6A, KRTAP12-3, KRTAP24-1, LARP4, LARS1, LAT, LCE3C, LCN12, LEF1, LEMD3, LEP, LGMN, LOC102724971, LONP2, LPAR3, LPGAT1, LRGUK, LRIG2, LRP6, LRRC4, LRRK2, LSM14A, LTK, LYL1, LZTS2, MAEL, MAGEA3, MAP4K2, MAPK1, MAPT, MAST2, MBOAT7, MC4R, MDFIC, MDGA2, MECOM, MED30, MEF2C, MEFV, MEIOC, METTL16, MGAT3, MGST1, MIA3, MLLT6, MMP14, MMP9, MPP2, MRPL50, MSH6, MSTN, MT-ATP6, MT3, MUC4, MYADM, MYDGF, MYOCD, MYRIP, NAF1, NALF2, NAXE, NCS1, NDE1, NDEL1, NDST1, NECTIN4, NEFL, NEURL1, NFASC, NFE2, NGFR, NINL, NKAP, NKX2-5, NLGN1, NLGN3, NLN, NLRP7, NLRP9, NMUR2, NOA1, NOD2, NODAL, NOS1, NOS3, NOTCH1, NPR1, NRP1, NRXN2, NSD2, NSMCE2, NSUN4, NUAK1, NUCB1, NUP155, NUP210, ODAD2, OGFOD1, OIP5, OR10A4, OR10D3, OR1L4, OR4F3, OSR1, OTC, OTUD5, OXTR, P2RX4, P2RY6, P4HB, PABPC1, PACSIN3, PAFAH1B1, PAGR1, PAK1, PAX7, PBLD, PBX1, PCDH15, PCDHB3, PCSK4, PCSK9, PDCD5, PDCL3, PDE1B, PDE4B, PDE6B, PDGFRB, PDHA2, PDHX, PDLIM3, PDPK1, PDXP, PDZD7, PEBP1, PECAM1, PHF2, PHIP, PHLDB2, PIGY, PIGZ, PIH1D1, PIK3AP1, PIK3C2B, PIK3R4, PIKFYVE, PIP4K2B, PJA2, PKIB, PLA2G1B, PLA2G2D, PLA2G6, PLAGL1, PLCB1, PLCD1, PLCG1, PLCL1, PLEKHA1, PLSCR1, PLXNB1, PLXND1, PM20D1, PMAIP1, PNLDC1, POC1A, POFUT2, POLR2I, POM121L2, POU3F4, PPARA, PPARG, PPARGC1B, PPAT, PPM1A, PPM1D, PPM1F, PPP1CB, PPP1R2C, PPP1R3A, PPP2R2C, PRDM1, PREX1, PRICKLE1, PRKACA, PRPF19, PRRC1, PSMA3, PSMB3, PSMB6, PSMD12, PSMD4, PSMD8, PSMF1, PTCH1, PTEN, PTGES2, PTGIS, PTK2B, PTN, PTPN1, PTPN11, PTPN2, PTPN22, PTPN6, PURA, PVRIG, PYCARD, RAB38, RAB8B, RAC3, RAD21, RAD51, RAET1G, RAP1A, RAPSN, RARA, RARB, RASGRP4, RASSF2, RBM4B, RELN, RFPL1, RGPD1, RGPD4, RHBDD1, RHOB, RHOG, RHOH, RIF1, RIPOR2, RNF182, RNF19A, RNF5, RNF6, ROBO1, ROBO3, ROR2, RPS26, RRM1, RSAD2, RUFY4, RUVBL1, RYK, RYR1, S100A12, S100A4, SAA1, SARS2, SATB2, SCARA5, SCGB3A1, SEC14L2, SEH1L, SEMA3E, SERPINA12, SERPINB1, SERPINF1, SERPING1, SETDB1, SETX, SFN, SFRP1, SGIP1, SH3GLB1, SHC1, SIRT1, SKA1, SLAMF8, SLC16A8, SLC19A3, SLC25A12, SLC26A4, SLC26A6, SLC6A4, SLC7A8, SLC8A3, SLC8B1, SLC9A1, SLC9B1, SLIT2, SLN, SMAD3, SMARCC2, SMC3, SMCHD1, SNRNP70, SNW1, SNX5, SOD2, SOX4, SP1, SP3, SPEN, SPHK2, SPP1, SPRTN, SPTBN4, SPTLC2, SRC, SRP72, SRPK2, SRSF5, SSB, SSTR5, STIM1, STK26, STK3, STK4, STOM, STX1B, STXBP1, SULT1E1, SVIP, SWAP70, SYK, SYNPO2L, SYT2, SYT4, TACSTD2, TALDO1, TAX1BP3, TBXA2R, TCEA1, TCF7L2, TCOF1, TDRD5, TEK, TENT2, TERF2, TFRC, THBS4, THOC5, TMF1, TMOD1, TMPRSS6, TMSB4X, TMTC3, TNFSF10, TNFSF4, TNKS, TOM1L2, TPRA1, TRAK2, TRAPPC6A, TREM2, TRIM11, TRIM15, TRMT61B, TRNT1, TRPM1, TTBK2, TTC5, TTLL11, TWIST1, UBE2V2, UBQLN1, UNCX, UNG, UPF2, USP4, UTP6, UTS2R, UVRAG, VEGFC, VMA12, VPS35, WDR11, WDR19, WEE2, WFDC1, WNK3, WNT11, WNT2, WNT3A, WNT5A, WNT7A, WWOX, XBP1, XIAP, XRCC3, YY1, ZBTB1, ZCCHC3, ZEB2, ZFPM1, ZFYVE26, ZNF205, ZNF385A, ZNF516, ZNF703, ZP3, ZWINT
Column: bt-30-1-98-supple2.xlsx-GO_BP-Unnamed_172

Paper: PMC8724844 (part 67 of 138)
